Gene lists read by software from the paper's tables and supplementary files (Rummagene). Names were converted to human gene symbols, whatever the organism studied; row order is not kept.

Genes (158): A2M ACVR2A ADAMTS9 AKAP9 ALB ANK3 ANKRD12 ANO1 APOB ARAP1 ARID1A ARID2 ASPM ATM ATP10A ATP10B ATP13A1 AXIN1 BLTP1 CACNA1F CACNA1H CCND1 CD109 CDKN1A CDKN2A CDKN2B CFAP46 CFH CHD7 CLTC CNOT1 COL12A1 COL16A1 COL1A2 COL3A1 COL5A1 COL6A3 COL7A1 CRACDL CREBBP CS CTNNB1 CYP11B2 DAPK1 DCHS1 DMD DNAH12 DNAH3 DOCK2 DSCAM DSP DST EPB41L3 EPHA4 F8 FAM120C FASN FAT4 FBN1 FGA FGF19 FGF3 FGF4 FLT4 FN1 FRAS1 GALNT17 GMIP GPAM GPKOW GPR158 GSDMC HAS1 HGF HNF1A HUWE1 IGHMBP2 ITGAD ITSN2 JAK3 JMJD1C KALRN KEAP1 KIF21B KIF26B KNTC1 LCT LTO1 MACF1 MAGEC1 MAP1B MAP2 MAST4 MED13L MEF2C MORC3 MTAP MUC2 MYEOV MYOM2 NAV3 NBEA NBEAL2 NCOR2 NF1 NFE2L2 NTRK3 NUP205 NUP98 PAPSS2 PBX4 PCF11 PCSK5 PEG3 PLCE1 PLEC PTEN PTPN3 PTPRB PTPRD PTPRN2 PTPRQ RB1 ROR2 RPL22 RPS6KA3 SACS SDK2 SEMA6D SETD2 SLIT3 SLX4 SMARCA2 SMC3 SMCHD1 SPEG SPTB SRCAP SYNE2 TBL1XR1 TERT TP53 TPCN2 TSC1 TSC2 UNC13A USP34 VCAN VPS13B WDFY4 ZFHX3 ZFHX4 ZFPM2 ZNF292 ZNF469 ZNF521 ZNF638 ZNRF3
Column: NIHMS62359-supplement-Table8.xlsx-161_driver_genes-Supplementary_Table_8_161_putative_drivers
Caption: mutations identifying 161 putative driver genes in liver cancer (see Online Method, Fig. 2c, **Supplementary Table 8**)

Genes (15): ACVR2A ALB ARID1A ARID2 AXIN1 CDKN1A CDKN2A CTNNB1 KEAP1 NFE2L2 RB1 RPL22 RPS6KA3 TERT TP53
Column: NIHMS62359-supplement-Table5.xls-Association_MSig_clusters_genes-Unnamed_1
Caption: were significantly associated with demographic, etiologic and molecular features (Fig. 1b-d, Supplementary Tables 4, **5**)

Genes (14): ACVR2A ALB ARID1A ARID2 AXIN1 CDKN1A CDKN2A CTNNB1 KEAP1 NFE2L2 RB1 RPL22 RPS6KA3 TP53
Column: NIHMS62359-supplement-Table6.xlsx-MutSigCV-Supplementary_Table_6_MutSigCV
Caption: CTNNB1, AXIN1, ALB, ARID1A, ARID2, ACVR2A, NFE2L2, RPS6KA3, KEAP1, RPL22, CDKN2A, CDKN1A and RB1 (**Supplementary Table 6**)

Genes (11): ARID1A ARID2 AXIN1 CDKN2A CTNNB1 KEAP1 KRAS NFE2L2 PIK3CA RPS6KA3 TP53
Column: NIHMS62359-supplement-Table15.xlsx-SangerSequencePrimers-Supplementary_Table_15_PCR_primers_sequence_for_Sanger_sequencing_and_RT-PCR
Caption: for CTNNB1, TP53, ARID1A, AXIN1, RPS6KA3, KEAP1, CDKN2A, NFE2L2, ARID2, PIK3CA and KRAS mutations (**Supplementary Table 15**)

Genes (8): ARID1A CTNNB1 HGF IL6ST RB1 SMARCA2 TERT TP53
Column: NIHMS62359-supplement-Table9.xlsx-Tabelle1-Unnamed_1
Caption: recently associated with chondrosarcoma25. We then identified significant associations between mutations and risk factors (**Supplementary Table 9**)

Genes (10): APOB ARID1A ARID2 AXIN1 KEAP1 NFE2L2 RPS6KA3 TERT TP53 TSC2
Column: NIHMS62359-supplement-Table10.xlsx-Tabelle1-Unnamed_1
Caption: associated alterations, centered on CTNNB1, AXIN1 and TP53 (Fig. 4, Supplementary Fig. 10, and **Supplementary Table 10**)

Paper: PMC4587544
